Paper: PMC12707888
Source: Rummagene, which extracts columns of genes from supplementary tables. Genes are given as human symbols even where the study used another organism, and not in the table's order.

Column: v1.xml-Table_3-Gene
Genes (31): AUTS2 ASXL3 CNOT3 POGZ MN1 SATB2 ASH1L ASPM TRIP12 SYNGAP1 TCF4 MED13L ZBTB18 EHMT1 PHF21A AFF2 TCF20 DNM1 KMT2A SETD1B HDAC8 KDM5B NFIX FOXG1 SCN2A CLTC ADNP NLGN3 CIC UBE3A SOS1
